Source: Rummagene, which extracts columns of genes from supplementary tables. Genes are given as human symbols even where the study used another organism, and not in the table's order.

Genes (160): MGMT, E2F5, GSC, HMGA1, ZNF341, CENPP, CREB3, DLX2, ZNF200, HBP1, TRIM71, LHX1, MED24, HSF1, LSM6, NEUROG1, ZNF253, RNF7, RORB, MED31, LRRK1, ZMAT5, ZNF44, GFI1, CSTF2T, PDK3, E2F6, EZH2, DBX2, FOXE1, PKNOX2, NES, DYRK1B, BAZ1B, HES5, ZNF202, ARID3A, BCL2L1, CREM, KMT5A, THRA, DGKQ, ZNF552, NR6A1, RTCA, MCM4, SSB, GABPB2, TBP, PAK4, PKN3, ZNF580, MAF1, MED7, CIC, ZNF526, ZNF530, LSM11, CDC25A, HSF5, OLFM4, RFX6, ZNF442, PBX3, ID1, PITX3, MED6, WDR77, HAND1, TAF5, DND1, MEIS2, SOX17, DNMT1, PAK3, ZFHX2, MYCL, ZNF343, ZNF501, HNRNPH3, ALX1, RHOV, SREBF1, CSRP2, BRF2, HOXB7, RRN3, ZNF655, THAP9, DAPK1, KLF10, ZNF644, TRIB2, MICB, SCML2, SETDB1, HOXC8, RBM12B, HOXC11, ZNF626, BCCIP, NCOR1, TBX10, EN2, RBM38, ZNF483, ZNF189, HHAT, HMGB2, SPDEF, USF2, CNNM2, GMNN, IRF9, SIK1, ZNF416, TBX1, CHD6, MASTL, HASPIN, EPHB1, APBB3, NEK3, NR1I2, KIT, DHX57, RSF1, SSX4, TBK1, RPS6KA5, ADRB2, ZNF823, TRIB1, MYT1, ZC3H4, ETNK2, TRIO, ZSCAN12, ZNF287, TTF1, KLF1, ZNF17, ZNF571, RIOK2, ZNF736, KAT5, HNRNPF, TAB2, VPS72, ZNF583, SMAD6, ZNF687, CHD4, ZNF410, SUV39H2, ZNF19, PA2G4, FYN, GPRASP3, SPIC
Column: supp_gr.209361.116_Supplemental_Table_S2.xlsx-Sheet1-let-7c
Caption: Supplemental Material

Genes (169): PSMD9, TCF19, ZNF721, HTATIP2, KMT2D, MAP4K2, MED14, SOX17, ARID4B, BRD8, HNRNPAB, WWP1, CBX4, GCM2, ZNF879, MED17, EPHB1, EPHA6, NR2E3, LRRK1, KDM3B, RBBP7, ZFP62, RBM7, OSR2, ZNF749, MAP2K3, SNX4, NCOA5, ZSCAN32, MYT1, ZSWIM4, NCOA1, TRIO, APTX, SIAH1, EPHB2, SSB, RBP4, CHD1, ERCC3, DMTF1, GLIS2, DKC1, NES, ZFP36, TFAP2C, RARG, BRSK1, TRIB2, TRIM71, KIT, NEK6, GRHL1, BCL6B, ZMYND11, MAP4K5, BRD2, BNC1, PATZ1, RBM17, RCOR3, SRC, SMAD6, DAPK1, ZNF626, ZNF90, HNRNPR, PNPT1, NCOR2, ZNF689, PIM3, CDIP1, TAF1A, ZNF461, ZNF479, ZNF644, PCBD1, BAZ1B, KMT5A, STK16, ZNF823, NR0B2, ZNF215, ZNF580, SMARCC2, HOXB2, MKRN2, HOXD1, TAF5L, TBK1, CHD3, SPI1, CRABP2, ZNF333, ZFYVE1, HOXD10, TBXT, NCOA6, ALX1, PTBP1, AKT1, PBX3, MELK, ZNF766, RB1CC1, HOXA5, PTF1A, ZNF202, HNRNPH3, DAZAP1, PNO1, ALDH1A3, GFI1, TCF7, HDAC8, ORC2, MBD3, ZNF732, FOXR2, ZNF521, NIP7, TRIB3, SMARCD2, ZNF345, PSIP1, NCOR1, ANXA7, ZNF596, KLF10, FXR2, ROCK1, ASXL1, THAP9, HOXD11, PRKCD, ADRB2, CTBP2, RPS6KA1, EWSR1, ZNF532, RPS6KA5, SCML2, MED27, TSC22D4, CBFB, ZKSCAN4, ZNF135, CHD6, PKD1, MED7, TCF15, SDC1, ZNF184, DCAF6, NOVA1, L3MBTL3, DDX5, ZFP42, ICAM1, ZC3H4, LRRK2, TP63, SRCAP, ZNF343, FOXF2, SIAH2, NPR1, GABPB2
Column: supp_gr.209361.116_Supplemental_Table_S2.xlsx-Sheet1-miR-10b
Caption: Supplemental Material

Paper: PMC5204344
